Paper: PMC9463175
Source: Rummagene, which extracts columns of genes from supplementary tables. Genes are given as human symbols even where the study used another organism, and not in the table's order.

Column: 41419_2022_5223_MOESM14_ESM.docx-0-Genes
Caption: chose 15 genes of interest from the overlapped genes between RNA-seq and CUT&Tag (Table S**3**)  Table S3
Genes (190): MCM10, EIPR1, MARK1, CDKN2AIP, CDH4, DNMT3A, ALKBH8, HMGN5, CHST15, ESM1, LAMC2, ATP8B2, BBX, BATF, EDRF1, DACT2, CPQ, GAL, CRACD, CARMIL1, DLG1, H4C12, GASK1A, DHX9, LRTOMT, IFIH1, FGF5, EPB41, BAZ2B, APOO, FNIP2, CABLES1, MFNG, CDC42BPA, METTL8, CEP97, FAM120B, DYSF, CYP1B1, GRK5, FOXQ1, LANCL2, HERC1, CASP7, CDS1, IL1R1, FLVCR2, ATE1, FYN, KCP, FRMD3, EPHA6, MINDY4, CREB5, DST, ANKFN1, HAND1, CHSY3, ICE1, CCDC85C, HSPB8, DUSP10, COL12A1, IDE, ANGPTL2, IRF6, ARID4B, FRYL, ATRX, ARHGEF1, MEGF9, BMERB1, CSF2RA, E2F3, FCHSD1, FARP1, DOCK9, IGFBP7, FRAS1, CHRM3, GRAMD1B, KIF26B, COL6A1, FBLN5, CDK6, CACHD1, APOL2, AGPAT4, CPNE4, BRSK1, KAZN, ESPN, LIAT1, DEGS2, KMT2C, HLX, BCL11A, GTPBP6, HYCC1, AHCYL2, GRIK4, EIF4G3, MAP3K2, ABCC5, CRLF2, LRRIQ3, EMB, CPE, ATP6V1C1, CHN1, HSP90AA1, ARHGAP32, FAM131C, CRTAM, CRADD, CLASP2, ETV5, NHSL3, FRMD4B, MID1, BCR, APBA2, DUSP22, COL13A1, ARID3A, LRATD1, ABLIM1, CPLANE1, CACNA2D1, BCAS3, EPC2, COL4A2, GABRE, BLTP1, MAP2K3, FAM227A, C12orf75, KIAA0753, FBXO9, AXIN2, MICALL2, KAT2B, CELSR1, AFF3, KIF3C, ADAM28, CRLF3, AMN, GDPD5, IL24, JMJD1C, LRRFIP2, ACOXL, MAST4, LBH, ITGA3, LIMCH1, LYRM9, CRISPLD2, LIFR, DHRSX, LTBP1, CXCL8, KSR1, AP2S1, INHBA, TASOR, CDK15, ATP2B1, FGF1, FGF13, HEATR1, CMIP, AHR, ATM, BMP2, KLHL29, C13orf46, HECTD1, CYB5R3, CSNK1G1, GCNT2, CNTNAP3, COQ8A, CLASP1, HIF1AN, CTIF, CCBE1, KIF13A, KAT6B

Column: 41419_2022_5223_MOESM14_ESM.docx-0-Genes_1
Caption: chose 15 genes of interest from the overlapped genes between RNA-seq and CUT&Tag (Table S**3**)  Table S3
Genes (189): NEDD9, SYNE2, ZBTB40, TKFC, PAG1, OLA1, SHC2, POLR3B, ZFR, RAB7B, ZC3H12C, ZC3HAV1L, PPFIBP2, SMYD3, TAF2, OTUB2, MSI2, SMARCAD1, PHLPP1, NBN, SOCS3, SIN3B, SEMA6A, TRAPPC9, PDLIM5, SLC35D4, USP37, ZNF776, RAPGEF6, TRAPPC2, NR3C1, RUVBL1, P2RX4, SLC16A9, UBE4A, RANBP17, SCCPDH, PLD5, ZNF326, PRDM2, RBM28, TRIM33, MSRB3, TOX2, ZNF91, NIPAL2, NADK2, PARD3B, TAB3, ZDHHC13, ZBTB7C, RAB32, PHF3, SHQ1, SUMF1, TMPRSS2, PVR, RALGAPA1, TRIML2, SLC13A3, RNLS, PSG8, TMEM154, SAYSD1, RTTN, TIGAR, THOC2, ORC5, NFAT5, RAD18, TMEM44, RHOU, PRKAR2A, RPH3AL, PRKAR2B, PTK7, PXDN, WDFY3, PEAK1, MLLT10, PALS1, USP24, WSB1, MRTFB, UTRN, TYW1, MYO5C, PHGDH, NDRG2, MKX, NEO1, SLTM, RAP1GAP2, SLC41A2, S1PR5, TOGARAM2, NMNAT2, SMC5, OLFML2B, RAP1GAP, PLCG2, WASF3, SDCCAG8, NEDD4L, ZNF354C, PPP2R1B, SYNE3, RALGAPA2, OSBPL8, PRKAG2, TPD52L1, NSUN6, PRDM16, RBMS1, NFATC1, SREBF1, PANK2, SVIL, RERE, PCNT, RRP36, TULP4, PNPLA7, MX2, ST8SIA4, WHRN, PLEKHA3, NCK2, POLE2, TC2N, VPS36, NET1, SERPINB7, SH3KBP1, P4HA1, MYBL1, NCOA2, PTPRG, TUBGCP5, STXBP5, SEPTIN6, ST7, PDE1C, NGEF, SHANK2, PDE12, PRKCA, UST, UBXN8, TTC7B, MPDZ, TMEM229B, RGS9, PLAUR, MTSS1, SLC35F5, RBPJ, MVB12B, TLE6, ZNF568, VPS13C, ZNF180, ZNF407, SPART, SHH, SAE1, OXSR1, TTLL5, ROBO1, STK38, TMEM102, PLB1, ZIC2, SH3PXD2B, SGMS1, PRDM8, RPL14, ZNF248, NBEA, ZBTB38, SLCO3A1, PAPPA2, TRIM29, SLC40A1, TPK1, VPS13D, PDS5A, NOMO2, XXYLT1
